Paper: PMC11511931
Source: Rummagene, which extracts columns of genes from supplementary tables. Genes are given as human symbols even where the study used another organism, and not in the table's order.

Column: 41467_2024_53384_MOESM1_ESM.pdf-1-Unnamed_0
Genes (81): IL2RA, LILRB1, TNC, CCL23, CD160, CCL14, GNLY, NCR1, IL10, PRCP, LAIR1, CD48, CRTAM, ITM2A, CD27, FASLG, CCL18, IL18, C1QA, TNFRSF1B, SH2D1A, ICAM1, KLRD1, SIGLEC7, ICAM3, KIR2DL3, HAVCR2, CA6, LY9, MARCO, COL4A1, CD244, FCRL6, CD163, COL18A1, CEACAM21, CSF1, CPVL, ENPP2, BST2, ANGPT2, LILRB2, KLRB1, IL12RB1, CRHBP, IL18R1, VSIG4, SIRPB1, SIGLEC10, CD300LF, TIMD4, ADA2, IL15, SLAMF8, ITGB2, CXCL16, DLL1, DSC2, LILRA2, ADGRG1, CCL24, IL2RB, CTSL, LBP, VCAM1, IGFBP7, SLAMF6, GZMA, IL33R, SIGLEC1, LTA, FCN2, NID1, CD83, NRP1, CD300C, B4GALT1, MSR1, XCL1, AXL, IL12B

Column: 41467_2024_53384_MOESM1_ESM.pdf-1-Unnamed_4
Genes (80): ADGRE5, LAP3, SERPINA9, KCNIP4, WARS1, CDH5, VCAN, PBLD, OSCAR, SEMA7A, TNFSF13B, CST3, LSM1, GZMB, LPO, NOTCH1, ANGPTL3, TACSTD2, ENPP7, KRT5, VWF, TNFRSF8, GFRA1, IL20, FLT4, THBD, C4BPB, HSPG2, SLAMF7, PILRA, CD59, MZB1, CDCP1, IL18BP, KITLG, LILRB5, CD79B, ADGRE2, AGR2, SCARB2, CD74, TNFRSF1A, ADAM15, CD300E, SEMA4D, DRAXIN, ATF2, IL33, C19orf12, THBS4, LAIR2, ALDH3A1, IL10RB, ADAM8, TIMP1, LILRB4, DCXR, IL17RB, CD200R1, TNFSF13, RNASE3, CLEC7A, ASAH2, WFIKKN1, ITGA5, LGALS9, NOS1, KEL, CLC, SIGLEC6, EPO, IL6R, SDC1, TMPRSS5, DSG3, IL34, CRIPTO, ACP5, FCGR3B, RRM2

Column: 41467_2024_53384_MOESM1_ESM.pdf-1-Unnamed_7
Genes (81): PDCD1, NOS3, PTPRM, FCRL3, ADA, IGFBP4, CCL26, IGF2R, MMP3, ART3, ICAM2, IL4R, CCL20, CCL22, RARRES2, MET, TFPI2, CST5, ZBTB16, CTSV, SPON2, PGF, CRIM1, LAMP3, CD14, CD93, FSTL3, CA5A, PLA2G2A, IFNG, KLK8, ITIH3, GRPEL1, GDF15, ROBO2, GOLM2, CLEC4A, GFRA3, ITGA11, TGFBI, CD6, EDA2R, PTS, HTRA2, HYOU1, CD4, C2, TPPP3, PLXNB2, FGF21, CXCL9, NOMO1, CX3CL1, NID2, MATN2, PLAU, AGXT, THY1, BRK1, IGFBP6, TINAGL1, SIGLEC9, TNFRSF10B, GZMH, PPP3R1, PDCD1LG2, GAS6, AIFM1, IL13RA1, BTN2A1, CD38, PPY, COL6A3, TNFRSF21, IL1R1, HAO1, SPARCL1, RBP5, PLA2G7, LTBR, FGFBP1

Column: 41467_2024_53384_MOESM1_ESM.pdf-1-Unnamed_10
Genes (81): MDK, REG1B, CD109, PSPN, EPHB4, WFDC2, VWA1, CD276, GCNT1, VASN, TEK, EFNA4, HS3ST3B1, SSC5D, CCN1, CALB1, IFNGR2, USO1, AKR1C4, SELE, CALB2, FAM3C, ITGB1, CEACAM1, F9, TNFRSF6B, WNT9A, CASP10, PRKCQ, EFEMP1, VEGFD, ERBB4, TNFRSF4, FABP4, TSLP, CXADR, PSG1, CD99, CLSTN1, PROC, IL19, NAMPT, OXT, APOM, SNCG, TGFBR2, TNFRSF11B, ANPEP, CXCL14, SCARF2, CHRDL2, CXCL11, COLEC12, COL9A1, CLSTN2, FST, ANGPTL2, XPNPEP2, CD302, BTN3A2, LYN, PRSS8, CCL11, HSPB6, RSPO3, CCL4, IL3RA, FOLR1, NFATC3, NXPH1, L1CAM, NECTIN2, CD55, ANG, MANSC1, EFNA1, SMOC2, ANXA5, PCDH17, CNTNAP2, ACOX1

Column: 41467_2024_53384_MOESM9_ESM.xlsx-Fig_7a_-_volcano_12-Fig_7a_-_Fold-Change_in_protein_expression_in_AD_patients_-_REZPEG_12_ug_kg_vs_placebo; 41467_2024_53384_MOESM9_ESM.xlsx-Fig_7a_-_volcano_24-Fig_7a_-_Fold-Change_in_protein_expression_in_AD_patients_-_REZPEG_24_ug_kg_vs_placebo
Genes (341): CCL26, AKR1C4, IL17RB, CD4, CDCP1, IL12B, GZMB, FLT4, ENPP7, GNLY, CD27, KIR2DL3, ANGPTL3, CALB2, PTPRM, FASLG, CD59, GDF15, VEGFD, CCL14, ADGRE5, VASN, THBS4, CSF3, CCL24, CST3, EPHB4, IL33R, CSF1, IGF2R, LY9, SLAMF7, USO1, PSPN, ANGPT2, CXCL16, CCL23, CD109, FBP1, ADAM15, LAIR2, TPPP3, SIGLEC6, CXCL11, TNFRSF21, PTN, IL18BP, RSPO3, LY96, VCAM1, ANGPTL2, ITGA11, CLC, SLAMF8, IL10RB, TNFRSF6B, NID2, LGALS9, IGFBP4, SH2D1A, CDH5, BRK1, KIR3DL1, PLXNB2, CD200R1, HS3ST3B1, CD6, LTA, TEK, IFNG, BST2, OSCAR, SIRPB1, TNFRSF1B, MARCO, HAVCR2, IL13RA1, MET, ICAM3, DCXR, IL18R1, IL15, IL4R, ACOX1, ACP5, SPON2, TNFRSF10B, TMPRSS5, CD38, SELE, NOS3, ADAM22, DLL1, FAM3C, CA5A, B4GALT1, WNT9A, SLC39A14, IGFBP6, SDC1, COL18A1, SPARCL1, IL1R1, LPO, NRP1, LILRB1, TSLP, TIMD4, HTRA2, ITIH3, IL33, CA6, GH1, NFATC3, ASAH2, LTBR, C1QA, TACSTD2, CD160, LILRA2, EFEMP1, ADGRE2, CX3CL1, PBLD, CD99, CXCL9, COMP, ANXA5, ANG, REG1B, ROBO2, TFPI2, GFRA2, CCN1, CXADR, MATN2, SSC5D, SIGLEC7, XCL1, HSPB6, NXPH1, PSG1, MSR1, MANSC1, IL18, XPNPEP2, KRT5, SCARF2, L1CAM, CD48, ITGB2, TGFBI, PDCD1, FOLR1, KLRD1, CD14, VWF, FCRL3, TNFRSF1A, EFNA4, CD74, CD300C, IL20, CALB1, WFIKKN1, CNTN2, CRHBP, PPP3R1, MZB1, TNFSF13, LAMP3, LAIR1, NOS1, KCNIP4, TNFRSF11B, TINAGL1, IL10, PLA2G7, RARRES2, CRIM1, CPVL, ATF2, HSPG2, ERBB4, CRIPTO, TNFRSF8, SNCG, CLEC7A, GAS6, ADA2, CHRDL2, PCDH17, FGFBP1, CST5, CEACAM1, NID1, ADA, SLAMF6, CTSL, CCL11, TIMP1, NCR1, IL19, PRKCQ, LBP, PPY, CD302, CCL22, GOLM2, CD276, ADAM8, ALDH3A1, VSIG4, RBP5, TPMT, SIGLEC9, ITGB6, WFDC2, CLSTN1, AGXT, TNC, APOM, PLA2G2A, PTS, HYOU1, CNTNAP2, FABP4, IL2RB, KITLG, ASGR1, PRCP, KEL, PDCD1LG2, CLSTN2, IGFBP7, LILRB2, IL34, C19orf12, ADAMTS8, ZBTB16, THBD, EDA2R, GFRA3, SMOC2, GCNT1, LILRB4, CD93, TNFSF13B, ENPP2, SCARB2, PROC, IL12RB1, PLAU, CD244, CRTAM, ITGA5, ART3, ANPEP, ICAM1, PRSS8, FST, LILRB5, PRKRA, CD83, NECTIN2, CEACAM21, COL9A1, LYN, CXCL14, EPO, SEMA4D, FGF21, GRPEL1, HAO1, FCRL6, LSM1, AXL, DSG3, DRAXIN, RRM2, OXT, CLEC4A, MDK, KLRB1, LRRN1, KLK8, NOTCH1, EFNA1, CASP10, COLEC12, RNASE3, SIGLEC1, ADGRG1, IL3RA, FCN2, IL6R, CCL4, CCL18, TBC1D17, F9, TNFRSF4, ICAM2, CD300LF, GFRA1, AGR2, C2, THY1, BTN3A2, SEMA7A, ITGB1, PILRA, CD163, GZMA, FSTL3, NAMPT, BTN2A1, CD55, CD300E, GZMH, IL2RA, CTSV, C4BPB, IFNGR2, DSC2, CCL20, MMP3, COL4A1, FCGR3B, AIFM1, VWA1, VCAN, TGFBR2, ITM2A, WARS1, SIGLEC10, COL6A3, SERPINA9, LAP3, CD79B, NOMO1, PGF

Column: 41467_2024_53384_MOESM9_ESM.xlsx-Fig_7b_-_prot-Fig_7b_-_Olink_protein_expression_in_AD_patients_by_week
Genes (14): LTA, NCR1, CCL22, IL10, GNLY, RRM2, CD160, IL15, IL19, ITGB2, CX3CL1, TNFRSF4, FASLG, CCL18

Column: 41467_2024_53384_MOESM9_ESM.xlsx-SI_Table_4_-_sig_biomarkers-SI_Table_4_-_Table_of_statistically_significant_serum_proteomic_biomarkers
Genes (323): VASN, ICAM1, ENPP7, C19orf12, CLC, TNFRSF6B, NCR1, CPVL, CEACAM1, ADA2, LPO, LILRB1, TIMP1, CD200R1, CEACAM21, SMOC2, CD302, NFATC3, TNFRSF4, ANGPTL3, WARS1, DSG3, NOTCH1, CX3CL1, FAM3C, SSC5D, MDK, ERBB4, SIRPB1, LILRA2, MANSC1, CTSL, NAMPT, SIGLEC1, CSF1, C4BPB, IL18BP, WNT9A, AKR1C4, TSLP, HSPB6, IL2RA, ENPP2, AGR2, B4GALT1, GOLM2, DCXR, PSG1, ANGPTL2, HS3ST3B1, CD38, SCARB2, ANG, CXCL9, ICAM2, PRSS8, SEMA7A, LAMP3, CD300E, CCL24, CCL11, IL6R, TNFRSF1A, C1QA, NOS3, CCL18, SDC1, IL20, PPP3R1, FGF21, NXPH1, KLRD1, BST2, SEMA4D, EFNA1, CD244, AXL, CD300C, FABP4, ADAM8, ADGRE5, TNFRSF10B, ART3, CD74, GDF15, KITLG, PLAU, GNLY, ITM2A, PDCD1, NID1, IL1R1, COL6A3, CCL14, OSCAR, IL10, VCAM1, THBS4, XPNPEP2, KRT5, ITGB1, CD276, IGFBP4, HAVCR2, L1CAM, IL2RB, PRCP, THBD, MSR1, DLL1, ZBTB16, HTRA2, CHRDL2, NECTIN2, IGFBP7, CD48, XCL1, IFNG, C2, CXCL16, IL33R, TEK, CLEC4A, IFNGR2, EFNA4, LBP, ROBO2, CD83, IGFBP6, CXADR, CD163, CXCL11, SPON2, ACP5, KEL, ITGB2, ADGRG1, EPO, TNFSF13B, KIR2DL3, PCDH17, CA5A, IL18R1, AGXT, IL17RB, LILRB5, COL4A1, VWF, CCL26, CALB2, TNFRSF8, F9, CASP10, BTN3A2, CRIPTO, CD4, CST3, CD6, IL15, FASLG, CD109, TNFSF13, FOLR1, ADAM15, SIGLEC9, TNFRSF1B, CDH5, ASAH2, NOMO1, SIGLEC7, RSPO3, FCRL6, CCL20, LAP3, TIMD4, RARRES2, TNC, PRKCQ, ANXA5, VSIG4, SLAMF8, SNCG, EFEMP1, HAO1, ITIH3, CCN1, TNFRSF21, IL4R, GCNT1, PBLD, LILRB4, MMP3, PPY, SCARF2, CTSV, PLXNB2, LTBR, BRK1, SPARCL1, LAIR1, LGALS9, LILRB2, FCN2, AIFM1, PDCD1LG2, CD14, LY9, LYN, IL18, FLT4, TGFBI, TPPP3, ITGA5, SH2D1A, OXT, FSTL3, CD300LF, CD59, CD79B, WFIKKN1, LAIR2, ANPEP, SELE, IL19, RNASE3, MZB1, NOS1, GRPEL1, LSM1, TFPI2, IL34, IGF2R, FCRL3, SERPINA9, IL3RA, CST5, USO1, CD55, CD99, HSPG2, CCL22, COL9A1, KCNIP4, IL10RB, WFDC2, CA6, THY1, PGF, TACSTD2, FST, CXCL14, PLA2G7, CLEC7A, VCAN, PTPRM, PLA2G2A, SIGLEC10, CD160, KLRB1, GZMH, GFRA3, CCL23, ITGA11, VWA1, EPHB4, ICAM3, SLAMF7, MARCO, LTA, SLAMF6, PROC, TGFBR2, ADGRE2, DSC2, MET, TINAGL1, CCL4, GFRA1, DRAXIN, IL13RA1, GAS6, BTN2A1, PTS, IL12RB1, CNTNAP2, COLEC12, ANGPT2, EDA2R, CD27, ALDH3A1, NRP1, CALB1, FCGR3B, PILRA, APOM, GZMA, SIGLEC6, COL18A1, CLSTN1, HYOU1, IL12B, CRIM1, VEGFD, NID2, PSPN, TNFRSF11B, CDCP1, IL33, ADA, KLK8, RBP5, TMPRSS5, CD93, CLSTN2, FGFBP1, REG1B, GZMB, ACOX1, RRM2, ATF2, MATN2, CRHBP, CRTAM
